Paper: PMC11413703
Source: Rummagene, which extracts columns of genes from supplementary tables. Genes are given as human symbols even where the study used another organism, and not in the table's order.

Column: BLOODA_ADV-2024-012590-mmc1.pdf-0-Target_protein
Genes (6): GAPDH, KDR, LAMP1, PECAM1, TGOLN2, VWF
